Gene lists read by software from the paper's tables and supplementary files (Rummagene). Names were converted to human gene symbols, whatever the organism studied; row order is not kept.

Genes (19): PLK1, AURKA, CDKN3, PTTG1, TOP2A, CCNF, E2F1, CCNA2, RRM2, PCNA, RFC4, VEGFC, RAD21, BUB1, DHFR, CCNB1, RAD51, CDC6, CCNE1
Column: 1471-2105-8-258-S1.xls-Table2-Unnamed_1; 1471-2105-8-258-S1.xls-Table3-Unnamed_0; 1471-2105-8-258-S1.xls-Data_TT1-Fuzzified_gene_expression_values_transformed_as_described_in_Methods; 1471-2105-8-258-S1.xls-Data_TT2-Fuzzified_gene_expression_values_transformed_as_described_in_Methods; 1471-2105-8-258-S1.xls-Data_TT3-Fuzzified_gene_expression_values_transformed_as_described_in_Methods; and 4 more
Caption: The first data set from [**1**]  Additional file 1Supplementary Table 1. Fuzzy rule sets obtained (using the TT3 data set) for each cell cycle gene, showing each run of the evoluationary algorithm (with a different random number generator seed). Supplementary Table 2. Rule sets obtained for each gene (a) using the TT3 data set (lowest error ("best") and consensus of algorithm runs, (b) using the TT2 data set, and (c) using the Shake data set (with only the consensus shown for the latter two). Supplementary Table 3. Errors and probabilities of finding rule sets by chance for each data set, applying the rule sets shown in Supplementary Table 2. Data Sheets. In addition, there are sheets with the data sets described in the paper, containing fuzzified, arctan(log)-transformed gene expression ratios for the human cell cycle marker genes (Table 2)  Click here for file

Genes (9): CCNA2, CDKN1B, E2F1, MDM2, POLD3, CDC25B, GADD45A, BRCA1, PCNA
Column: 1471-2105-8-258.nxml--Unnamed_0
Caption: and used the "TT3" data set to determine the rules, as shown in Table **6**  Exhaustive Search Results and Evolutionary Method EvaluationInputsBRCA1CDC25BE2F1CDC2CDKN1BCCNA2POLD3PCNAGADD45AMDM2Fit Error (E)Ave. # Gen.Max. # Gen.

Paper: PMC1940030
